Paper: PMC7603756
Source: Rummagene, which extracts columns of genes from supplementary tables. Genes are given as human symbols even where the study used another organism, and not in the table's order.

Column: 12864_2020_7136_MOESM7_ESM.xlsx-Table_S4-Table_S4
Caption: The breast muscles at Day 5 (D5) and Day **1**  Additional file 7: Table S1. Cell counts at D5 and D100. Table S2. Cell filtration criteria at D5 and D100. Table S3. Mean unique molecular identifiers and mean genes in each cluster at D5 and D100. Table S4. Common differentially expressed genes of myoblast populations between the two developmental stages. Table S5. Common differentially expressed genes of adipocyte population between the two developmental stages. Table S6. KEGG enrichment pathways and related genes in Cluster 2 at D5. Table S7. KEGG enrichment pathways and related genes in Cluster 4 at D100
Genes (24): CNN3 H3-3B RALBP1 HSPA5 MYF5 DDX5 S100A6 SERPINF1 HSPA8 S100A1 NRXN1 FOS APLP2 CD81 SGK1 TIPARP UBB RASD1 EIF3H HSP90AA1 SPTBN1 PTGDS CSRP2 TSC22D3

Column: 12864_2020_7136_MOESM7_ESM.xlsx-Table_S4-Unnamed_1
Genes (41): RPL22 SLC39A1 METRN RPS7 FRZB SELENOP CLU TCF12 RPL30 RPL7 RPL27A RCAN1 RPIA EIF3D RPL28 RPL9 COTL1 RPL3 RPL27 RPL36 PTMA PPIB RPL11 RPL5 RPL19 RPS25 RPL6 OLFML3 DMD KICS2 RPL10A EEF1A1 PNRC1 CIRBP ACTG1 RPS16 TUBB BTG1 RPS4X HNRNPDL FGFR4

Column: 12864_2020_7136_MOESM7_ESM.xlsx-Table_S4-Unnamed_2
Genes (35): RPL15 RPL12 COX6A1 TUBA1A NUCLEOLIN RPL10 RPL35 PIGBOS1 TIMM13 NPM1 COL4A1 OST4 NSA2 SERBP1 SLC25A6 SPARC RPSA RPL14 RPL4 HMGB1 RPL38 RPL13 VIM SVBP RACK1 RPS27A LAMA2 H2AZ2 RPL7A GNG11 RPS2 RPLP0 RPL31 RPS6 RPS3

Column: 12864_2020_7136_MOESM7_ESM.xlsx-Table_S4-Unnamed_3
Genes (19): CNN3 SPARC TCF12 EEF1A1 SERPINF1 COTL1 TUBB HSP90AA1 HNRNPDL RASD1 DMD VIM S100A1 PPIB SPTBN1 NRXN1 FGFR4 ACTG1 CD81

Column: 12864_2020_7136_MOESM7_ESM.xlsx-Table_S5-Table_S5
Genes (22): GSN HSP90AA1 RHOB FOS DUSP1 SAT1 APOA1 MMP2 IGFBP4 CTSK S100A6 SERPINF1 SPTBN1 SCARA5 KLF2 GPX3 JUN FN1 S100A10 KLF6 HSPA8 S100A11

Column: 12864_2020_7136_MOESM7_ESM.xlsx-Table_S5-Unnamed_1
Genes (28): COL5A2 ACTG1 AEBP1 COL5A1 SERPINH1 FSTL1 TCF7L2 COL6A3 EBF3 COL1A1 PMP22 ACTB SPARC DCN CCDC80 SELENOP PNRC1 COL1A2 MGP TUBA1A DDX5 PPIB LUM COL6A2 COL4A1 COL3A1 COL6A1 ATF4

Column: 12864_2020_7136_MOESM7_ESM.xlsx-Table_S5-Unnamed_2
Genes (18): PTGDS MMP2 GPX3 KLF6 COL5A2 JUN LUM SERPINF1 S100A10 DDX5 AEBP1 KLF2 APOA1 EBF3 COL6A3 COL3A1 TCF7L2 COL1A1

Column: 12864_2020_7136_MOESM7_ESM.xlsx-Table_S6-Unnamed_2
Genes (7): KLF2 COL1A2 ACTB RHOA JUN APOA1 SERPINF1

Column: 12864_2020_7136_MOESM7_ESM.xlsx-Table_S6-Unnamed_3
Genes (7): COL6A3 MMP2 CTSK ACTB DCN RHOA JUN

Column: 12864_2020_7136_MOESM7_ESM.xlsx-Table_S6-Unnamed_4
Genes (8): LAMA4 JUN CTSK COL6A3 MMP2 FN1 TCF7L2 ACTG1

Column: 12864_2020_7136_MOESM7_ESM.xlsx-Table_S6-Unnamed_5
Genes (6): TCF7L2 ACTG1 LAMA4 GSN FN1 LAMB1

Column: 12864_2020_7136_MOESM7_ESM.xlsx-Table_S7-Unnamed_2
Genes (7): HSPA5 COL1A2 APOA1 SERPINF1 ACTB JUN ATF4

Column: 12864_2020_7136_MOESM7_ESM.xlsx-Table_S7-Unnamed_3
Genes (6): GSN HSPA2 TCF7L2 JUN COL6A3 ATF4

Column: 12864_2020_7136_MOESM7_ESM.xlsx-Table_S7-Unnamed_4
Genes (8): CTSK TCF7L2 FN1 SOCS3 CHAD MMP2 ACTG1 HSPA2

Column: 12864_2020_7136_MOESM7_ESM.xlsx-Table_S7-Unnamed_5
Genes (6): ACTB HSPA8 LAMB2 COL1A2 ACTG1 FN1

Column: 12864_2020_7136_MOESM7_ESM.xlsx-Table_S7-Unnamed_6
Genes (5): ACTB CTSV HSPA8 THBS1 EGR1
